Paper: PMC11272585
Source: Rummagene, which extracts columns of genes from supplementary tables. Genes are given as human symbols even where the study used another organism, and not in the table's order.

Column: fphar-15-1409321.nxml-TABLE_3-Genes
Genes (6): EGR3, SP1, GAPDH, VDR, PAX5, ATF3
